Paper: PMC5896562 (part 3 of 67)
Gene lists read by software from the paper's tables and supplementary files (Rummagene). Names were converted to human gene symbols, whatever the organism studied; row order is not kept.

Column: NIHMS882515-supplement-Supp_Table_4.xlsx-GSEA_Genesets_Analyzed-MRPS18C
Caption: to annotate differentially enriched biological pathways (Fig. 2b, c, Extended Data Fig. 4, and **Supplementary Table 4a–f**)
Genes (2381): AAAS, AARS1, AASDHPPT, AASS, ABCA2, ABCA8, ABCC1, ABCC4, ABCD1, ABHD11, ABI2, ABR, ACAA1, ACAA2, ACACB, ACADVL, ACD, ACKR3, ACOT8, ACP1, ACSL1, ACSL3, ACTB, ACTG1, ACTG2, ACTN4, ACTR2, ACTR3, ACVR1, ACVR2A, ADA, ADAM10, ADAM15, ADAMTS1, ADAMTSL3, ADAR, ADCY2, ADGRA3, ADK, ADM, ADORA2A, ADPRM, ADRB2, ADSS2, AEBP1, AFAP1L2, AFTPH, AGFG1, AGO2, AGPAT5, AGRN, AGTPBP1, AHCY, AHCYL1, AHNAK, AHNAK2, AHR, AIMP1, AK2, AK4, AKAP10, AKAP12, AKAP13, AKNA, AKR1A1, AKT1, AKT2, AKT3, AKTIP, ALAS1, ALDH2, ALDH3A1, ALDH4A1, ALDH5A1, ALDH6A1, ALDH9A1, ALDOA, ALDOC, ALG10, ALG6, ALKBH3, ALKBH6, ALX3, AMBN, AMD1, AMFR, AMIGO1, AMIGO2, AMIGO3, AMMECR1, AMPD2, AMPH, ANAPC4, ANGPT1, ANGPTL4, ANKH, ANKRA2, ANKRD11, ANKRD33B, ANKRD40, ANKS1A, ANLN, ANP32A, ANXA1, ANXA13, ANXA2, AP1G1, AP2A1, APBA1, APBA3, APC, APH1A, APOBEC3B, APOBEC3G, APOC2, APOD, APOE, APOM, APP, APTX, AR, ARC, ARCN1, ARF4, ARF6, ARFGAP3, ARFGEF2, ARFIP2, ARHGAP18, ARHGAP27, ARHGAP4, ARHGAP45, ARHGAP5, ARHGDIA, ARHGEF1, ARHGEF11, ARHGEF17, ARHGEF2, ARHGEF3, ARHGEF6, ARHGEF7, ARHGEF9, ARID5B, ARIH2, ARL4A, ARL6IP5, ARMC9, ARNT, ARPC4, ARPC5L, ARPP21, ARRB1, ARRB2, ARRDC4, ARSB, ARSD, ARSG, ASAP2, ASB11, ASB2, ASB3, ASB8, ASCC2, ASNS, ASPM, ASS1, ATF1, ATF3, ATF4, ATF5, ATG12, ATG4D, ATM, ATOX1, ATP10B, ATP11A, ATP11B, ATP13A2, ATP13A3, ATP1A1, ATP2C1, ATP5F1D, ATP5IF1, ATP5MG, ATP5MK, ATP5PB, ATP5PD, ATP5PF, ATP6V0D1, ATP6V1A, ATP6V1C2, ATP6V1G1, ATP6V1G2, ATP6V1H, ATP7A, ATP7B, ATP8A1, ATRX, ATXN7L1, AURKA, AURKB, AZGP1, B3GNT5, B4GALT3, B4GALT4, B4GALT7, BABAM2, BACE1, BACE2, BAD, BAG5, BAG6, BAMBI, BANF1, BATF3, BAX, BAZ1A, BAZ2A, BAZ2B, BBC3, BBOX1, BBS10, BBS4, BCAR1, BCAT1, BCHE, BCL11A, BCL2, BCL2L1, BCL2L11, BCL2L2, BCL6, BCL7B, BHLHE40, BID, BIK, BIN1, BIRC2, BIRC5, BLOC1S1, BLTP2, BMAL1, BMP1, BMP2, BMP8A, BMPR1B, BMPR2, BNIP3L, BOP1, BPHL, BRAP, BRCA1, BRCA2, BRD2, BST2, BTG1, BTRC, BUB1B, BUB3, BUD31, BYSL, C1GALT1, C1orf21, C1orf53, C5orf15, C5orf34, C6orf62, CA12, CA2, CAB39, CABYR, CACNA2D1, CACNB1, CACNB3, CACNB4, CALM2, CALM3, CALR, CALU, CAMK1, CAMKK2, CAP2, CAPG, CAPN15, CAPN3, CARD8, CARM1, CASP10, CASP2, CASP3, CASP4, CASP6, CASP8, CASP9, CAV2, CAVIN1, CBFB, CBL, CBR4, CBS, CBX1, CBX4, CCDC28B, CCDC50, CCDC6, CCN2, CCNA2, CCNB1, CCND1, CCNG1, CCNH, CCNI, CCNT1, CCPG1, CCS, CCT7, CD302, CD33, CD36, CD46, CD55, CD59, CD72, CD74, CD82, CD83, CD9, CDC14B, CDC20, CDC23, CDC25A, CDC34, CDC42, CDC42EP2, CDC42EP4, CDC6, CDH1, CDH11, CDH13, CDH2, CDIP1, CDK1, CDK14, CDK2, CDK5, CDK5R1, CDK5RAP2, CDK6, CDK7, CDKAL1, CDKN1C, CDKN2C, CDKN3, CDR2, CDT1, CEBPB, CEBPD, CEBPZ, CELF1, CELF2, CENPA, CENPC, CENPE, CENPF, CENPK, CENPN, CEP104, CEP164, CEP70, CERK, CERS1, CFL2, CGREF1, CHAF1A, CHCHD7, CHD3, CHD7, CHEK2, CHIC2, CHKA, CHLSN, CHMP1A, CHMP2A, CHN1, CHPT1, CHRM3, CHST7, CHTOP, CIB1, CITED1, CITED2, CIZ1, CKAP2, CLASP1, CLCN3, CLDN15, CLDN7, CLEC16A, CLIC4, CLIP1, CLK1, CLK2, CLN3, CLN6, CLOCK, CLTA, CLTC, CMBL, CMPK1, CMPK2, CNDP2, CNN3, CNOT2, CNP, CNPY2, CNTROB, COL11A1, COL16A1, COL18A1, COL25A1, COL3A1, COL4A5, COL6A1, COL6A2, COL9A1, COL9A3, COLEC11, COPB2, COQ2, COQ3, COTL1, COX4I1, COX5B, COX7A2L, COX7B, COXFA4, CPPED1, CPSF2, CRABP1, CRABP2, CRACR2B, CRADD, CRAT, CREB1, CREB3, CREB3L2, CRIP1, CRKL, CROT, CRTC3, CRYAB, CRYM, CSE1L, CSK, CSNK2A2, CSRNP2, CSTF2, CSTPP1, CTBP1, CTCF, CTDNEP1, CTDP1, CTH, CTNNA1, CTNNB1, CTNND1, CTPS1, CTSB, CTSD, CTSF, CTSH, CTSL, CTSO, CUL2, CUL3, CUL4A, CUL7, CUTA, CX3CL1, CXADR, CXCL16, CXCR4, CYB5A, CYBRD1, CYP1B1, CYTH1, CYTL1, DAB2, DAG1, DAP3, DARS1, DARS2, DAXX, DAZAP1, DBI, DBN1, DBP, DCAF7, DCBLD2, DCP1A, DCP2, DCTN1, DCTN2, DCTN6, DCXR, DDAH1, DDAH2, DDHD2, DDIT3, DDOST, DDX10, DDX19B, DDX23, DDX39A, DDX52, DDX56, DECR1, DENND10, DENND2B, DENND2D, DENND5B, DERL1, DERL2, DFFA, DFFB, DGCR2, DGKA, DGKD, DGKG, DGKZ, DGLUCY, DHCR24, DHDH, DHFR, DHX15, DHX58, DIPK1A, DIS3, DKK3, DLAT, DLC1, DLG3, DLG4, DLGAP5, DMD, DNAJA4, DNAJB1, DNAJB11, DNAJC3, DNAJC8, DNM2, DOCK1, DOCK6, DOLPP1, DOP1A, DPF3, DPH5, DPM1, DPM3, DPP8, DPYD, DPYSL2, DRAM1, DRC10, DRG2, DSCC1, DSE, DST, DTL, DTNA, DUS2, DUSP1, DUSP14, DUSP16, DUSP2, DUSP6, DUSP9, DVL2, DYNC1I2, DYNC1LI1, DYNC1LI2, DYNLT3, DYRK3, E2F1, E2F2, E2F3, E2F8, ECE1, ECE2, ECH1, ECHDC1, ECM1, ECPAS, EDA2R, EDEM3, EDIL3, EDNRB, EED, EEF1A1, EEF1E1, EEF1G, EEF2KMT, EFEMP2, EFNB3, EFTUD2, EGFL7, EGLN2, EHBP1L1, EHD4, EID1, EIF2AK1, EIF2AK2, EIF2AK3, EIF2B4, EIF2B5, EIF3B, EIF3E, EIF3G, EIF3M, EIF4A1, EIF4A2, EIF4EBP1, EIF4G1, EIF4G3, EIF5A, ELAVL4, ELK1, ELK3, ELL3, ELMO1, ELOA, ELOC, ELOVL1, ELP1, EMP1, ENAH, ENC1, ENG, ENO3, ENPP2, EOGT, EP300, EPB41L1, EPHX1, EPRS1, EPS15, EPS8, ERAP1, ERBB2, ERBB3, ERBIN, ERC1, ERCC1, ERCC2, ERCC6, ERGIC1, ERP44, ESD, ESPL1, ESPN, ESYT1, ETHE1, ETNK2, ETS1, ETS2, EXO1, EXOC3L1, EXOSC3, EXOSC7, EXT1, EZR, F11R, F12, F3, F8, FAABTP, FAAH, FABP5, FADS1, FAM171B, FAM78A, FAM89B, FANCD2, FANCF, FARP1, FARP2, FASTKD4, FASTKD5, FBLN7, FBP1, FBXL14, FBXW11, FCGRT, FDPS, FDXR, FEM1B, FES, FGD6, FGF2, FGFBP3, FGFR2, FGFR4, FGL2, FHL1, FHL2, FHOD3, FIRRM, FIZ1, FKBP4, FKBP5, FLAD1, FLNA, FMO5, FMR1, FNBP1, FNDC3A, FNDC3B, FOS, FOSL1, FOSL2, FOXC1, FOXJ2, FOXK2, FOXM1, FOXN2, FOXO1, FOXO4, FPGT, FRK, FRS2, FSTL1, FUBP1, FUCA1, FURIN, FXYD5, FYB1, FYN, FZD1, FZD3, FZD4, FZD7, FZR1, GAA, GABARAPL1, GABRA2, GABRA3, GABRB3, GAD1, GADD45A, GADD45B, GADD45G, GAL, GAL3ST4, GALNS, GALNT10, GALNT12, GALNT2, GALNT3, GARNL3, GAS2, GAS2L1, GAS6, GATM, GBP1, GBP2, GCA, GCH1, GDE1, GDF9, GGA2, GGCT, GGCX, GJA1, GJA3, GK, GLB1, GLCCI1, GLCE, GLG1, GLI3, GLRX, GLRX5, GLS, GLT8D1, GLUL, GMDS, GMFG, GMNN, GNAI1, GNAI2, GNAI3, GNAO1, GNAQ, GNAS, GNB1, GNB2, GNB3, GNE, GNG10, GNG11, GNG12, GNG2, GNG4, GNG7, GNPAT, GNPDA2, GOLGA2, GOLPH3L, GOLT1B, GORASP2, GOT1, GPC1, GPCPD1, GPD1, GPD2, GPI, GPM6B, GPNMB, GPR137B, GPR155, GPR37, GRB10, GRB14, GRB2, GREB1, GRK2, GRK5, GRPEL2, GSE1, GSK3A, GSN, GSR, GSS, GSTA4, GSTM2, GSTP1, GSTT1, GSTZ1, GTF2B, GTF2E2, GTF2F1, GTF2H3, GTF2I, GTF3A, GTF3C5, GTPBP2, GUCY1B1, H1-0, H1-6, H2AC8, H2AX, H2AZ1, H2BC15, H2BC9, H4C4, HADHA, HADHB, HAS2, HAT1, HBE1, HBEGF, HCCS, HCLS1, HDAC1, HDAC11, HDAC3, HDAC4, HDAC6, HDAC9, HDDC2, HDHD5, HDLBP, HEBP1, HELLS, HERC4, HERC5, HEXA, HEXIM1, HEY2, HFE, HGS, HIBADH, HIC2, HIF1A, HINT1, HIPK2, HIRIP3, HK2, HLA-DMA, HLA-DPA1, HLA-DRA, HLA-E, HLF, HLTF, HMGA1, HMGB1, HMGB2, HMGCS1, HMGN1, HMGN3, HMMR, HMOX1, HMX1, HNRNPA2B1, HNRNPA3, HNRNPDL, HNRNPH3, HNRNPLL, HNRNPU, HOMER2, HOXB13, HPRT1, HRAS, HS3ST3B1, HSD17B10, HSD17B12, HSD17B14, HSF2, HSPA1B, HSPA2, HSPA8, HSPB1, HSPE1, HSPG2, ICAM1, ICE1, ID1, ID2, ID3, IDH1, IDI1, IDS, IER2, IFI30, IFI44, IFI6, IFIH1, IFIT1, IFIT2, IFIT3, IFITM1, IFITM3, IFNAR2, IFNGR2, IGF1R, IGF2BP2, IGF2R, IGFBP2, IGFBP4, IGFBP5, IGFBP7, IKBKB, IL10RB, IL11RA, IL12A, IL13RA1, IL17RA, IL4R, IL6R, IL6ST, ILF2, ILF3, IMPA1, IMPA2, INCENP, INHA, INPP1, INPP4A, INPP4B, INPP5K, INTS10, INTS15, INTS6, INTS7, IPO7, IPO8, IPO9, IRAK1, IRAK2, IRAK4, IRF1, IRF2BP2, IRF4, IRF7, IRF9, IRS1, IRS2, IRX3, ISG15, ISYNA1, ITCH, ITGA5, ITGA6, ITGAV, ITGB1, ITGB1BP2, ITGB5, ITGB8, ITGBL1, ITM2B, ITPKB, ITPR2, ITPR3, JADE1, JAK1, JAK2, JUN, JUNB, JUND, KAT2A, KCMF1, KCNAB2, KCNJ10, KCNJ3, KCNK1, KCNK2, KCNK5, KCNMB4, KCTD14, KDELR1, KDELR2, KDM4B, KDM5B, KEL, KHDRBS1, KIAA0232, KIAA0513, KIF11, KIF15, KIF18B, KIF1B, KIF1C, KIF22, KIF23, KIF2A, KIF2C, KIF3B, KIF4A, KIF5B, KIFC2, KIFC3, KITLG, KLF10, KLF13, KLF4, KLF5, KLF6, KLF7, KLHL13, KLHL21, KLHL24, KLHL27, KLHL6, KMT2A, KMT5B, KNL1, KNOP1, KPNA1, KPNA2, KPNA4, KPNB1, KRAS, KRT10, KRT18, KYAT3, LACTB, LAMA1, LAMA3, LAMA4, LAMB1, LAMB2, LAMTOR5, LASP1, LAT, LBH, LCORL, LDB1, LDHA, LDHB, LDLR, LEPROT, LGALS1, LGALS3BP, LGMN, LGR5, LHPP, LHX2, LHX6, LIFR, LIG1, LIG3, LIG4, LIMS1, LINGO1, LIPA, LIX1L, LMAN1, LMCD1, LMNB1, LMO7, LOX, LOXL2, LPIN1, LPL, LPXN, LRP3, LRPAP1, LRPPRC, LRRC23, LRRC45, LRRC49, LRRC8A, LRRFIP2, LSM10, LSM3, LSR, LSS, LTB4R2, LTBP3, LTV1, LUM, LY6E, LY96, LYN, LZTFL1, MACO1, MAD2L1, MADD, MAGEA12, MAGI3, MALT1, MAML1, MAN1A2, MAN1C1, MAN2B1, MANEA, MANF, MAOA, MAP1B, MAP2K1, MAP2K2, MAP2K3, MAP2K4, MAP2K6, MAP2K7, MAP3K1, MAP3K12, MAP3K7, MAP3K8, MAP3K9, MAP4K4, MAPK1, MAPK10, MAPK12, MAPK13, MAPK14, MAPK3, MAPK6, MAPK8, MAPK9, MAPKAPK3, MAPKBP1, MARCKS, MARK2, MARK4, MARS2, MAST2, MAT1A, MAT2A, MAX, MCAM, MCC, MCCC2, MCFD2, MCM2, MCM3, MCM4, MCM5, MCM6, MCM7, MCM8, MCOLN1, MCTP1, MDFIC, MDM2, ME3, MECOM, MED11, MED12, MED13, MED13L, MED16, MED4, MED6, MED7, MED8, MEF2A, MEF2C, MEF2D, MEGF6, MESD, MEST, METTL13, METTL6, MEX3B, MFAP1, MFGE8, MGAT4B, MGRN1, MGST1, MGST2, MGST3, MIB2, MICALL1, MID1, MID1IP1, MINDY2, MINK1, MKNK1, MKNK2, MLEC, MLXIP, MLYCD, MMADHC, MMD, MMP15, MMP16, MMP17, MMP2, MNAT1, MNT, MOBP, MOK, MORN1, MPPE1, MPST, MPV17L, MPZL1, MPZL2, MRPL1, MRPL19, MRPL43, MRPS18A, MRPS28, MSH2, MSH3, MSMO1, MSN, MSX1, MT1A, MT1E, MT1M, MT1X, MTERF2, MTF2, MTHFD2, MTM1, MTMR3, MTMR4, MTMR6, MTMR7, MTOR, MTR, MTX2, MUS81, MVD, MVK, MX1, MXD4, MXI1, MYB, MYBL2, MYC, MYEF2, MYH9, MYL5, MYL6, MYNN, MYO19, MYO1C, MYO9B, MYRF, N4BP1, N4BP2L2, NAB2, NADSYN1, NAE1, NAGLU, NAP1L5, NASP, NBN, NCAM1, NCAPH, NCBP1, NCBP2, NCDN, NCK1, NCOA2, NCOA3, NCOR1, NCOR2, NDC1, NDC80, NDRG1, NDST1, NDUFA6, NDUFAB1, NDUFC1, NDUFS1, NDUFS3, NEDD4L, NEK1, NEK6, NEU1, NF1, NF2, NFATC1, NFATC2, NFIX, NFKB1, NFKB2, NFKBIA, NFKBIB, NFKBIE, NFKBIL1, NFKBIZ, NFS1, NFYA, NHEJ1, NIBAN1, NID1, NID2, NKAIN1, NKTR, NKX2-2, NKX6-1, NLRC5, NMB, NME1, NME4, NMNAT1, NNT, NOCT, NOG, NOL8, NOP14, NOP58, NOTCH2, NOTCH4, NOVA1, NPC1, NPHP3, NPM1, NPR3, NR0B1, NR1H2, NR2C1, NR2F1, NR2F2, NR3C1, NR4A1, NRAS, NRBF2, NRBP2, NRCAM, NRDC, NRIP1, NRXN1, NSRP1, NT5E, NTAN1, NTN1, NUAK1, NUCB2, NUCLEOLIN, NUDT21, NUDT4, NUMB, NUMBL, NUP107, NUP133, NUP155, NUP210, NUP214, NUP50, NUP58, NUP85, NUSAP1, NXF1, OAS1, OAS3, OAT, OAZ3, OGA, OIP5, OPA1, OPHN1, OPTN, ORAI1, ORC2, ORC3, OSBPL2, OSTM1, OTUB1, OTUD4, OXSR1, P2RX6, P3H4, P4HA1, P4HB, PA2G4, PACS1, PAF1, PAFAH1B1, PAG1, PAIP1, PAK2, PAK5, PALLD, PAM, PANX1, PARD3, PARD6G, PARP12, PARP2, PBK, PBX2, PC, PCBD1, PCDH10, PCDH18, PCDH9, PCDHGC3, PCMT1, PCMTD2, PCNA, PCNP, PCNT, PCOLCE, PCOLCE2, PCSK6, PCYT1B, PDAP1, PDCD10, PDCD4, PDE4B, PDE6B, PDE7A, PDGFC, PDGFRA, PDIA6, PDK3, PDK4, PDLIM1, PDLIM5, PDLIM7, PDP1, PDS5A, PDXK, PDZD7, PDZD8, PELI3, PER1, PES1, PEX13, PEX16, PEX19, PEX26, PEX5, PFKFB3, PFKFB4, PFKP, PFN2, PGAP1, PGM1, PGM3, PGP, PGRMC1, PGRMC2, PHACTR1, PHB2, PHF14, PHF21A, PHF3, PHGDH, PHKA1, PHLDA1, PHLDA3, PI4K2B, PI4KB, PIAS2, PIAS3, PICALM, PICK1, PIDD1, PIGA, PIGC, PIGM, PIGO, PIGT, PIGV, PIGY, PIH1D2, PIK3AP1, PIK3C2A, PIK3C3, PIK3CA, PIK3CB, PIK3R1, PIK3R2, PIK3R3, PIM1, PIM2, PIM3, PKDCC, PKIA, PKIG, PKM, PKMYT1, PKN2, PKP2, PLA2G15, PLA2G4A, PLAAT3, PLBD1, PLCG1, PLD1, PLEC, PLEK2, PLEKHA2, PLEKHA7, PLEKHO1, PLK2, PLOD2, PLSCR1, PLXNC1, PLXND1, PMAIP1, PMEPA1, PML, PMM2, PMVK, PNRC2, PODXL, POFUT3, POLA1, POLB, POLD1, POLD2, POLDIP2, POLE, POLE2, POLQ, POLR1C, POLR1D, POLR1F, POLR1G, POLR2A, POLR2B, POLR2C, POLR2G, POLR2H, POLR2I, POLR2J, POLR2K, POLR3G, POLRMT, POU2AF3, PPARA, PPARD, PPARGC1A, PPARGC1B, PPAT, PPCS, PPFIA4, PPFIBP1, PPIA, PPIL2, PPM1A, PPM1D, PPM1G, PPP1CA, PPP1CB, PPP1R12B, PPP1R15A, PPP1R3C, PPP2CB, PPP2R1B, PPP2R2B, PPP2R5A, PPP2R5D, PPP3CB, PPP4C, PPP5C, PPP6C, PPT1, PPT2, PRDX6, PRELID2, PREPL, PRICKLE1, PRKAB1, PRKACA, PRKACB, PRKAG1, PRKAG2, PRKAR1A, PRKAR1B, PRKAR2A, PRKAR2B, PRKCA, PRKCI, PRKD3, PRKRA, PRNP, PROCR, PROM1, PROS1, PRPF31, PRPF38B, PRPS1, PRPS2, PRR3, PRSS12, PSD3, PSEN1, PSEN2, PSMA1, PSMA5, PSMA6, PSMA7, PSMB10, PSMB2, PSMB3, PSMB4, PSMB5, PSMB7, PSMB8, PSMB9, PSMC1, PSMC3, PSMC4, PSMD12, PSMD14, PSMD8, PSME1, PSMG3, PSRC1, PTBP1, PTCH1, PTGES3, PTGR1, PTK2, PTMA, PTP4A2, PTP4A3, PTPA, PTPN1, PTPN11, PTPN14, PTPN2, PTPRA, PTPRD, PTPRF, PTPRG, PTPRO, PTTG1, PURA, PUS1, PXN, PXYLP1, PYCR1, PYROXD1, QDPR, RAB12, RAB14, RAB1A, RAB20, RAB22A, RAB27A, RAB31, RAB33B, RAB34, RAB3GAP1, RAB4A, RAB5A, RAB6A, RAB9A, RABAC1, RABEPK, RABGGTB, RAC3, RAD17, RAD51AP1, RAD51B, RAD54B, RAF1, RALB, RALBP1, RAN, RANBP1, RAP1A, RAP2B, RAP2C, RAPGEF1, RAPGEF2, RARG, RASAL2, RASD1, RASGRP3, RASSF2, RASSF4, RASSF5, RB1, RBBP4, RBBP7, RBBP8, RBFOX2, RBL1, RBL2, RBM4B, RBP1, RBPJ, RBPMS, RBX1, RCAN1, RCHY1, RCL1, RCN2, REC8, RECK, REEP1, REEP5, RELA, RENBP, RER1, RETSAT, REV3L, REXO2, RFC1, RFC2, RFC3, RFC4, RFC5, RFLNB, RGS16, RGS3, RGS5, RHOB, RHOBTB1, RHOBTB2, RHOBTB3, RHOC, RHOT2, RILPL2, RIN2, RINT1, RIOX2, RIPK2, RIPK4, RIPOR2, RLIM, RNASE4, RNASEH2B, RND2, RND3, RNF11, RNF139, RNF25, ROBO1, ROCK1, ROCK2, ROM1, ROR1, RPA1, RPA4, RPAIN, RPL11, RPL12, RPL13, RPL13A, RPL17, RPL18A, RPL29, RPL7, RPL7A, RPL8, RPL9, RPN1, RPP14, RPP40, RPRD2, RPS11, RPS14, RPS15A, RPS16, RPS18, RPS19, RPS23, RPS27, RPS4X, RPS6KA1, RPS6KA5, RPS6KB2, RPS9, RPSA, RREB1, RRM1, RRN3, RRP1B, RSRP1, RSU1, RTF2, RTP4, RUNX1, RUVBL2, RXRA, S100A10, S100A11, S100A4, S100A6, SAMHD1, SAP30, SAT1, SATB1, SAV1, SBNO1, SC5D, SCAMP3, SCAMP5, SCARB1, SCARB2, SCD, SCIN, SCN4B, SCN9A, SCNN1D, SCP2, SCRG1, SCRN1, SCUBE1, SCUBE2, SDAD1, SDC2, SDC3, SDC4, SDCBP, SDCBP2, SDHA, SEC11A, SEC14L1, SEC23A, SEC23B, SEC24D, SEC61A1, SEC62, SEL1L, SELENBP1, SELENOI, SELENOP, SELL, SEMA3B, SEMA3E, SEMA4A, SEMA4D, SEMA6D, SEMA7A, SENP2, SERINC1, SERP1, SERPINB6, SERPINH1, SESN2, SET, SETD1B, SETD6, SF1, SF3A1, SFMBT1, SFMBT2, SFRP1, SFRP2, SFSWAP, SFXN3, SFXN4, SGCB, SGCE, SGK1, SGK2, SGPL1, SH2B1, SH2B2, SH3BGRL3, SH3GL1, SH3PXD2A, SH3PXD2B, SHB, SHC1, SHC3, SHOX2, SHROOM2, SHTN1, SIAH2, SIK3, SIM2, SIN3A, SIN3B, SIPA1, SIPA1L2, SIRPA, SIRT1, SIX1, SKIL, SKP1, SLBP, SLC11A2, SLC12A6, SLC16A10, SLC16A4, SLC16A6, SLC18A1, SLC1A1, SLC1A4, SLC20A1, SLC20A2, SLC25A1, SLC25A10, SLC25A11, SLC25A12, SLC25A15, SLC25A46, SLC25A5, SLC26A2, SLC26A4, SLC29A3, SLC2A6, SLC30A4, SLC30A5, SLC30A7, SLC30A9, SLC31A2, SLC35D1, SLC35E3, SLC35F5, SLC35G2, SLC38A3, SLC3A2, SLC44A1, SLC46A1, SLC47A1, SLC4A11, SLC4A2, SLC50A1, SLC5A3, SLC6A8, SLC6A9, SLC7A5, SLC7A6, SLC9A6, SLIT1, SLIT2, SLPI, SMAD1, SMAD3, SMAD4, SMAD7, SMAGP, SMARCA2, SMARCA4, SMARCAL1, SMARCC2, SMARCE1, SMC1A, SMC2, SMC3, SMC4, SMG5, SMG8, SMIM14, SMN1, SMOX, SMPD1, SMPD2, SMURF1, SMURF2, SNAPC1, SNAPC2, SNN, SNRNP35, SNRPA1, SNRPF, SNU13, SNX1, SNX9, SOBP, SOCS3, SOD1, SOD2, SORBS1, SORD, SOS1, SOS2, SOX12, SOX21, SPAG16, SPARC, SPATS2, SPC24, SPCS1, SPHK1, SPHK2, SPON1, SPOP, SPP1, SPRED2, SPRY4, SRC, SRCAP, SRGAP3, SRM, SRP68, SRPK1, SRPK2, SRPRB, SRPX, SRSF11, SRSF2, SRSF3, SRSF5, SRSF6, SS18, SSBP1, ST18, ST3GAL5, ST6GAL1, ST7, STAT1, STAT3, STAT5B, STAU2, STBD1, STIP1, STK4, STK40, STMN1, STRADB, STRBP, STRIP2, STX18, STX6, STXBP1, SUCLG1, SULT1A1, SUN2, SUPT4H1, SUPT6H, SURF1, SUV39H1, SUZ12, SYDE2, SYNE1, SYNGR1, SYNJ2BP, SYNRG, SYT11, TAB2, TACC1, TAF10, TAF11, TAF13, TAF15, TAF1D, TAF5, TAF6, TAF6L, TAF8, TAGLN2, TAL2, TAMM41, TAP1, TAP2, TARS1, TARS3, TASOR2, TAX1BP3, TBC1D15, TBC1D5, TBC1D8, TBCA, TBCD, TBK1, TBL1X, TBP, TCEA1, TCF25, TCF3, TCF7L2, TCN2, TCP1, TCP11L1, TECPR1, TENT5A, TESK2, TF, TFAM, TFCP2, TFCP2L1, TFDP1, TFEB, TFPI2, TGFA, TGFB1I1, TGFB3, TGIF1, THBS1, THBS2, THBS4, THEMIS2, THOC1, THOC5, THY1, TIAM2, TIGAR, TIMM8B, TIMP1, TIMP3, TK1, TK2, TLE1, TLE4, TLR6, TM2D2, TM4SF1, TMCC1, TMEFF1, TMEM100, TMEM138, TMEM14A, TMEM158, TMEM176B, TMEM177, TMEM184B, TMEM187, TMEM229B, TMEM245, TMEM80, TMEM87A, TMEM94, TMPO, TMSB4X, TMX4, TNFAIP3, TNFAIP6, TNFRSF12A, TNFSF13, TNIK, TNIP1, TNK1, TNK2, TNPO1, TNRC6C, TNS1, TNS2, TOB1, TOB2, TOMM20, TOP1, TOP2A, TOPBP1, TOX4, TP53, TP53INP1, TPM1, TPM2, TPM3, TPP1, TPP2, TPPP, TPST2, TPX2, TRADD, TRAF1, TRAF2, TRAF3, TRAF5, TRAF6, TRAK2, TRAPPC1, TRAPPC4, TRIB1, TRIB2, TRIM22, TRIM26, TRIM47, TRIM8, TRIOBP, TRIP13, TRIP6, TRIQK, TRMT61A, TROAP, TRPC1, TRPS1, TRPV4, TSC1, TSC2, TSC22D1, TSGA10, TSHZ1, TSNAX, TSPAN17, TSPAN33, TSPAN8, TSPYL4, TSR1, TST, TTC7A, TTK, TUBA1B, TUBA1C, TUBA4A, TUBB, TUBB2A, TUBB2B, TUBG1, TUBG2, TUBGCP2, TUG1, TULP4, TUSC2, TUT1, TVP23B, TXN, TXNDC5, TXNIP, TXNRD1, TYMP, TYMS, TYRP1, U2AF2, UBA2, UBA7, UBAP2L, UBB, UBC, UBE2B, UBE2C, UBE2D3, UBE2J1, UBE2K, UBE2T, UBE2V1, UBE3A, UBE4B, UBFD1, UBOX5, UBR2, UBR5, UBTF, UCHL1, UCHL5, UCP2, UFM1, UGCG, UGDH, UGGT2, UGT8, UHMK1, UHRF1, UHRF2, ULK2, UNC119, UNC13B, UNC45A, UPP1, UQCC5, UQCR10, UQCRB, UQCRC1, UQCRH, UQCRQ, USF3, USP1, USP11, USP13, USP14, USP18, USP22, USP24, UTP4, VAC14, VAMP5, VANGL2, VAPA, VCL, VCPIP1, VDAC1, VDAC2, VDAC3, VEGFA, VIM, VIPAS39, VLDLR, VPS45, VPS72, VPS9D1, VWA5A, VWF, WASF1, WASL, WDHD1, WDR5, WDR76, WDR90, WEE1, WNK2, WSB1, WSB2, WTAP, WWC1, XBP1, XPO1, XPR1, XRCC3, XRCC6, XRN1, XRN2, XRRA1, XYLT1, YAF2, YBX1, YBX3, YIPF3, YIPF6, YOD1, YTHDC2, YWHAB, YWHAE, YWHAH, ZBED3, ZBED4, ZBTB12, ZBTB17, ZBTB20, ZBTB44, ZBTB8A, ZC3H7A, ZCCHC24, ZDHHC11, ZDHHC14, ZER1, ZFAND5, ZFP36, ZFP36L1, ZFYVE9, ZHX3, ZIC1, ZMYM2, ZMYND11, ZNF217, ZNF322, ZNF354B, ZNF385B, ZNF395, ZNF45, ZNF521, ZNF544, ZNF557, ZNF573, ZNF583, ZNF607, ZNF627, ZNF654, ZNF7, ZNF703, ZNF706, ZNF804A, ZNF813, ZNF91, ZNRD2, ZWINT
